Paper: PMC6708398
Gene lists read by software from the paper's tables and supplementary files (Rummagene). Names were converted to human gene symbols, whatever the organism studied; row order is not kept.

Column: ccide-11-259.nxml--Groups
Caption: divided into six groups (n=5) according to the treatment to which they were subjected (**Table 2**)  Mean (standard deviation) total matrix metalloproteinase (MMP) activity (absorbance) present in dentin (ng/fragment) for each treatment by groupG1G2G3G4G5G6
Genes (5): BAG6, C6orf47, CLIC1, GPANK1, PRB3
